Paper: PMC7893486
Source: Rummagene, which extracts columns of genes from supplementary tables. Genes are given as human symbols even where the study used another organism, and not in the table's order.

Column: mmc2.xlsx-Differentially_expressed_genes-Gene
Caption: Multimedia component 2
Genes (184): RIPOR2, PTCH1, HSD17B2, TMEM131L, LMO3, KIRREL3, STYK1, FNDC9, TNFRSF12A, TMEM52, SYT16, GPRIN1, TAF9B, OCIAD2, GRIN3A, EEF1E1, NOL4, ZBTB26, RTN4R, HTR1E, GRM3, SLC26A4, ANKRD30BL, TMEM200A, KIRREL2, JUN, PTCHD1, SYT10, CA10, C14orf132, KLF8, NISCH, OSBPL8, SCN3B, ARHGAP4, SPRED1, SAMD4A, EFNB3, CNTN4, IGSF11, ASCC1, AMIGO2, XPO1, NYNRIN, NOVA1, CHST15, PFN1, EPB41L4B, LRRTM4, PCBP3, TOP6BL, ADCYAP1, MLIP, ZNF285, RBM24, OPRM1, FNBP1L, C19orf44, L3MBTL4, NUDT14, WNT10B, ACOX3, ZRANB3, ANKRD18B, ROPN1L, CAMKV, SLC19A1, TP53I11, SHANK1, INSM1, CYP2D7, FUT9, CTBS, DOC2A, PPDPFL, OTOGL, CFAP251, DNAH5, ATP2B4, SATB2, CMTM4, ANKRD60, ADGRL2, LAMB1, EDAR, MYH7, IGSF3, C1orf115, ADAMTS19, ANO3, ZNF616, NRARP, BAIAP3, GSC, EFHC2, TXNRD3, MRTFB, MICB, EXD3, TRPC5, RADX, GABRB1, TMEM108, G6PD, TMEM196, OR1L3, C1QL1, ADGRL3, IQCJ, KCTD2, LAMA1, XPO7, CHL1, KLK10, LYZL4, GRIK4, COL21A1, COQ10B, MSH5, PCED1B, OR4K17, PNCK, LRRC3B, MGRN1, SH2D5, ESYT3, KCNK3, GLRA3, HECW2, PTER, FABP7, PKIA, CFAP46, ABRACL, NECAB2, RGS12, PCDH19, DOK4, SUSD1, MYB, ANKLE2, CCDC85A, POLN, KCNN3, DBR1, CCDC183, ISOC1, GPM6A, ESRP1, ADTRP, ZNF593, MAOB, PSD3, SSTR1, F13A1, PTX3, COLQ, DYNC2I2, KCNB2, GRIK2, CAPN12, RAPH1, RAB27B, ASXL3, FRRS1L, ABLIM3, C6orf52, RASGRF2, CRLF3, PTGFRN, TYRO3, TLCD4, DACT1, PKLR, HELLS, GJD4, INTS1, HPCAL4, GYPE, DPYSL3, TEKT2, NOD2, SKAP2, KIF13A

Column: mmc4.xlsx-工作表1-HPA-axis
Caption: Multimedia component 4
Genes (42): LMO4, DLGAP2, SLITRK6, LRRC7, HTR2A, GPR26, TTR, KCNF1, ADRA1A, MGAT5, NPTX2, LZTS1, CCK, KCNQ5, CHRM4, DLX1, NEK2, STX1A, EGR3, IRX2, MEF2C, PLK2, CBLN1, SLC17A7, ZIC1, FHL2, KCTD16, RXFP1, PKD2L1, CHRNA3, CABP1, FREM3, TRIM48, CACNG3, KCNS1, PCSK1, SLC2A2, BAIAP3, AQP9, KIF17, LHX6, PDE2A

Column: mmc4.xlsx-工作表1-Interactions
Caption: Multimedia component 4
Genes (19): HTR2A, BAIAP3, EGR3, SATB2, LDB1, BCL11B, STX1A, VIP, CAMK2A, SLC17A6, TBR1, NPY, GPR26, CRH, FOXG1, CCK, LHX2, TTR, HTR1A

Column: mmc4.xlsx-工作表1-Unnamed_6
Caption: Multimedia component 4
Genes (29): CRH, TBR1, CCK, SLC17A6, NEUROD2, DLX1, LRRC7, RORB, HTR2A, FEZF2, BCL11B, LMO3, MEF2C, CAMK2A, RBP4, HTR1A, CBLN1, CCKBR, KIF17, TTR, NPY, LHX6, LDB1, SATB2, ADRA1B, VIP, LHX2, LMO4, RXFP1

Column: mmc3.xls-Differentially_expressed_genes-Gene
Caption: Multimedia component 3
Genes (234): RASAL1, SOWAHB, PLK2, AKAP5, GRHL2, DDN, AQP9, KCNH1, NR2E1, EPHB6, LZTS1, KHDRBS2, NWD2, IQGAP3, MCHR2, TAMALIN, INKA2, LMO7, PKD2L1, TBR1, TRIM48, TEX29, KIRREL2, DOC2A, HTR1A, NEK2, GDA, LHX2, CYP26A1, KCNQ5, CFAP77, RTN4RL1, RTP1, OVOL2, KCTD16, TMEM255A, UNCX, HRK, MYBPHL, SHC3, CHSY3, HSPB3, ZIC1, GPRIN2, RGS4, NPTX2, DACH2, ISLR2, NPY, EGR3, RS1, NGEF, KCNJ4, IRX2, MLIP, CPNE4, CAMK2A, MRTFB, GPR26, MAST3, NCALD, CASQ1, MPPED1, CPNE5, ENC1, FOXG1, LMO3, LMO4, ITPKA, MGAT5B, ADRA1B, GYPE, SLITRK6, TFAP2B, EPOP, RCAN3, VIP, RXFP1, TAFA1, C2CD4C, RORB, PCDH8, NEUROD2, MAL2, CHRM3, DLX1, ICAM5, SCN3B, ADAMTS3, TMEM132D, RSPO2, MET, PCDH20, CDH9, ZNF831, CREG2, ATOH7, COL5A2, AK5, LCE3C, ADTRP, GSG1, MEF2C, CRH, EBF3, SUSD2, CBLN1, STON1, HTR2A, NETO1, CXCL14, NEURL1B, GALNTL5, SOHLH1, WIF1, ABCC12, LHX6, CRACDL, DAO, DLGAP2, RFTN1, GABRA5, CUX2, KIF17, BAIAP2L2, SYT16, EMX2, CACNG3, MOXD1, CABP1, FHL2, BARHL1, KLK7, NRGN, TAC3, STX1A, CRTAM, STAC, PCSK1, RPRM, BCL11B, MAB21L1, LIPG, ZNF727, ANXA8, MATK, ATRNL1, CHN1, RBP4, TYRP1, SLC17A7, DLK1, RPRML, PWWP3B, BAIAP3, TTR, C1QL1, LYZL4, LDB2, ANO3, LY6H, BRINP2, ASB2, PIRT, WDR86, NEUROD6, KCNF1, KCNS1, EGR2, CRLF1, NNMT, NPTXR, SERTM1, ST6GALNAC5, SLC22A9, COL24A1, FAP, SERPINF1, LRRC7, OR14I1, ADAMTS18, STYK1, PDE2A, C1orf115, NUDT4B, SEPTIN5, TOX, KCNC2, TESPA1, KCNV1, CCKBR, NPPA, FAM81A, RASGRF2, PKDCC, DNAJC5G, TIAM2, CAMKV, SLC26A4, HS3ST2, PPEF1, SATB2, C2orf80, LRRC8B, PCP2, PDZRN3, THEMIS, CDH15, OPN3, CFAP52, ZBBX, SLC30A3, SLIT1, TAFA2, LNX1, CHRM4, NECAB2, SLN, FREM3, SPMIP2, DPP10, FEZF2, SMIM43, NPTX1, CCK, CRYM, SYNE4, TRIM54, CHRNA3, TNNT2, EXTL1, SEMA5B, IRX3, ZIC4
